Source: Rummagene, which extracts columns of genes from supplementary tables. Genes are given as human symbols even where the study used another organism, and not in the table's order.

Genes (5): IL4 IL6 LIF POMC PRL
Column: fvets-07-588835.nxml--Factor
Caption: vitro” suggested that androgen release by the bovine adrenal is increased by ACTH (20–23) (**Table 1**)  Hormones and cytokines involved in the regulation of adrenal DHEA/DHEAS synthesisACTHPRLLIFIL4IL6TNFαSFA

Paper: PMC7649144
